Paper: PMC4838490
Gene lists read by software from the paper's tables and supplementary files (Rummagene). Names were converted to human gene symbols, whatever the organism studied; row order is not kept.

Column: v1.xml-Table_1-Cytokine
Genes (7): IL22, IL13, IL10, IL5, IL9, IL4, IL17A
